Paper: PMC10696245
Source: Rummagene, which extracts columns of genes from supplementary tables. Genes are given as human symbols even where the study used another organism, and not in the table's order.

Column: main.nxml--Sample_code_1
Caption: the Shanghai Macklin Biochemical Co., Ltd. (Shanghai, China). In total, 39 batches of LLs (**Table 1**)  Detailed information of 39 batches of lotus leafS21S22S23S24S25S26S27S28S29S30S31S32S33S34S35S36S37S38S39
Genes (10): FAU HTR1E RPS21 RPS23 RPS24 RPS25 RPS26 RPS27 RPS28 RPS29

Column: mmc1.docx-20-Group_1; mmc1.docx-21-Group_1
Caption: Multimedia component 1
Genes (12): FAU HTR1E RPS19 RPS20 RPS21 RPS23 RPS24 RPS25 RPS26 RPS27 RPS28 RPS29
